Gene lists read by software from the paper's tables and supplementary files (Rummagene). Names were converted to human gene symbols, whatever the organism studied; row order is not kept.

Genes (7): ZNF76, ZNF382, ZNF184, TBX19, ZNF143, CTCF, ZNF669
Column: pone.0294003.s001.xlsx-ZFP407_top1000_motif_match-Motif_Name

Genes (5): CTCF, TP73, THRB, ZNF460, ZNF669
Column: pone.0294003.s001.xlsx-Top1000_PPARoverlap_motif_match-Motif_name

Genes (7): ZNF184, TBX19, PAX8, ZNF354A, CTCF, ZKSCAN3, HSF4
Column: pone.0294003.s001.xlsx-Top1000_noPPARoverlap_match-Motif_Name

Paper: PMC11115250
